Paper: PMC9031002
Gene lists read by software from the paper's tables and supplementary files (Rummagene). Names were converted to human gene symbols, whatever the organism studied; row order is not kept.

Column: vetsci-09-00163.nxml--Traits
Caption: potential genes associated with reproductive traits in dairy cattle were discovered in previous studies (**Table 3**)  Candidate genes that were previously associated with fertility traits in cattleFCER1GLEPCASTBCAS1BSP3CD14LHRTLR4
Genes (5): ART4, CANX, CFI, IFNA1, NDUFB6
